Paper: PMC12607386
Gene lists read by software from the paper's tables and supplementary files (Rummagene). Names were converted to human gene symbols, whatever the organism studied; row order is not kept.

Column: cells-14-01720.nxml-Table_1-Subunit
Genes (17): ACTB, ACTL6A, BRD8, DMAP1, EP400, EPC1, ING3, KAT5, MBTD1, MEAF6, MORF4L1, MRGBP, RUVBL1, RUVBL2, TRRAP, VPS72, YEATS4
